Paper: PMC13793429
Source: Rummagene, which extracts columns of genes from supplementary tables. Genes are given as human symbols even where the study used another organism, and not in the table's order.

Column: v1.xml-TABLE_1-Symbol
Genes (23): SYNPO2, HOXB7, CCM2L, HDC, KCNAB1, GABRP, GEM, IGSF6, HOXB9, CD300LG, RAB19, CCND1, ITPRID1, LRATD1, TIGIT, PRR18, LRAT, CNFN, MUC16, IFITM5, KIF1A, SPINK5, SLURP1

Column: v1.xml-TABLE_2-Symbol
Genes (15): ADIPOQ, CYP1A1, CD300LB, ATP12A, BARX2, ACER1, KLK9, SP7, USP43, ELMOD1, DLK1, LGI1, COL2A1, ATOH8, MEPE
